Gene lists read by software from the paper's tables and supplementary files (Rummagene). Names were converted to human gene symbols, whatever the organism studied; row order is not kept.

Genes (5): CCL5, IL6, MMP13, NOS2, TNF
Column: v1.xml-Table_1-Genes

Paper: PMC8319075
